Paper: PMC7253433 (part 2 of 3)
Gene lists read by software from the paper's tables and supplementary files (Rummagene). Names were converted to human gene symbols, whatever the organism studied; row order is not kept.

Column: 41467_2020_16168_MOESM5_ESM.xlsx-RBP_catalogs-Oops2019
Caption: Previous work demonstrated that the canonical RG4 sequence G3A**2**  Supplementary Data 2
Genes (1846): DPYSL3, CEP170B, H4C5, SMU1, MCM4, KARS1, AP2B1, RPL27A, SHC1, UBR4, GNAI2, CKAP5, UTP6, DDX27, CEP350, RBMS1, CHORDC1, DCAF1, CREBBP, IRGQ, AASDHPPT, HNRNPU, SKP1, PSMD4, ADNP2, WDR46, ABCE1, RNGTT, ADRM1, PDLIM5, WDR18, VCPIP1, OSBPL9, CLTC, FXR2, RABGAP1, NVL, PPM1B, BUB1, BOD1L1, ARFGEF2, PSIP1, CTTN, FARSB, ESF1, NUP93, PRPF3, RNF31, VDAC2, ZZEF1, PLK1, SPTBN2, TNPO3, ACSL3, SMG1, NUP85, PDLIM1, MYL6, EIF4H, NSUN2, BRD9, CHAMP1, NOP14, RP9, SRSF9, PAF1, R3HDM1, SRSF4, UBTF, RBMX2, RPS19, TGM2, CD99, HNRNPD, AAAS, SLC12A2, NIFK, YLPM1, NCOR1, APOBEC3C, SYMPK, EIF2B4, TBL2, SPICE1, USP14, PTPN23, SF1, TRMT1L, GPATCH4, ECPAS, ZC3H7A, OCLN, CEP192, NUP98, ACSL4, SRRT, ABLIM1, HCFC1, AKAP8L, GNL1, NUFIP2, NOP16, LSS, RPS6, DHX37, ANXA2, DNMT1, SOAT1, USO1, GSTO1, TRIM26, HTT, EEA1, AHCTF1, DDX54, NUDCD2, EWSR1, PLPBP, TOMM70, TOE1, PGAM1, TCAF1, NSRP1, RIPOR1, HNRNPH1, IARS1, HDAC6, MTHFD1L, SF3B4, H4C3, SEC16A, CHD4, KDM5C, FBL, COPA, HADHB, NUP50, MDN1, IQGAP1, RANBP1, ATRX, SCAF4, PYGL, LONP1, DDX56, SNRNP200, MPRIP, SNRNP70, ESYT1, NGDN, YTHDC2, CALD1, PARP14, EIF3J, HMGN5, BCLAF1, LPP, LARP7, MED15, PAWR, FKBP8, PSMC1, MTPAP, RPS11, IFI16, SERPINB6, TBC1D5, LSM14A, EIF4A1, FANCI, WASHC5, HSPD1, RO60, SRP19, KIF20A, RBM42, ACAA2, CAPN2, MED23, TNPO2, ROCK1, NASP, NIPBL, SCAF1, NCOA5, CYRIB, NUDC, PRPF19, TRIM25, RPL15, CCNK, SNRNP27, CCDC137, LDHA, OTUB1, PHIP, ZFR, HERC1, ZC3H8, ETF1, CEP131, PIK3C2A, RPL12, ITPR2, MAP7D1, ACBD3, HNRNPH3, VPS4A, CPSF1, RAB14, KIF14, AARS1, DIP2B, RPL19, OSBPL10, MCM6, SIN3A, RSF1, MYH9, UBA1, LRRC47, ADNP, RRP36, ARK2N, VPS35, ADAR, ARFGEF1, SPART, SMNDC1, PRPF40A, ATF7IP, OGDH, RECQL4, TXLNG, OSBP, TCOF1, GSK3B, BAG6, FASN, UBA2, RBM27, HEXIM1, DSP, SMC1A, BRAT1, NFXL1, PSAT1, DDX51, NXF1, CTPS1, SMC4, PHRF1, C1QBP, STRN, PABPC1, CIZ1, CDK5RAP2, FASTKD2, ZC3H18, SEC24A, PES1, EEF1G, FADS2, RPS15A, SRM, RPL7L1, WNK1, FDPS, WDR5, CARM1, DYNC1H1, NHSL1, DHX16, POLR1G, SPECC1L, TYMS, PRKAA1, EMD, RCC2, ANXA1, KRR1, LIMCH1, ZNF207, NAA15, RPL4, NOP53, FABP5, KIF2C, H4C1, MRPL57, RACK1, GRB2, CC2D1A, CEBPZ, WASF2, MSH3, ARHGAP29, HELLS, RBM26, RAI14, HNRNPUL2, TCP1, NEURL4, SCAF11, HEATR3, TUFT1, MAP4, ZC3H11A, CDK11B, POLR2A, HPRT1, LRPPRC, DUT, AIP, NNT, ZYX, PICALM, GNL2, MAP3K4, ALYREF, CEP170, PSMC4, CAPNS1, FH, MICALL1, POLR3G, RRP12, CAPRIN1, PDLIM7, PDIA4, RAB10, TRIR, ARPC3, DNPEP, SEC62, WAPL, MEAK7, ZNFX1, RBM15B, ASNS, SRSF2, NDUFS1, RSRC1, DDX1, MAGED2, G3BP2, SREK1, SUPT16H, TBC1D4, PSMC5, CRKL, AFDN, POLE3, TUBB6, SEC24B, KMT2D, WDR91, MCC, XPO1, POGZ, DDX6, ACAT1, NAA10, IRF2BP2, NOB1, SEC23IP, CASC3, TLN1, RNF20, USP7, ERC1, PAK2, PAICS, NPLOC4, SECISBP2, CCDC124, CDC42BPB, RPL26L1, BOLA2B, FHL1, POLE, HNRNPK, PLCB3, PYM1, MIB1, CSTF2T, EP400, AKAP9, MAGED1, ATXN10, PSMD6, NOM1, RACGAP1, RBM34, BTF3, AFF4, RPL8, BIRC6, CKMT1A, BRIX1, SEC63, LCP1, CEP63, KMT2A, SPEN, CEP250, STAU2, MPG, ELAVL2, PLEKHG3, TRMT1, CSNK1A1, JPT1, PSMC2, CACTIN, DNMBP, AKAP12, TRIP13, OCRL, PSMD1, AIMP2, VAPA, RBM3, TIAL1, HSD17B4, WDR62, PI4KA, PDCD2L, NOVA2, SIPA1L1, CNBP, GNL3, AATF, PIN1, DICER1, KIF2A, PKN2, CLASP2, STXBP4, NUP188, KPNA4, FAM120A, DAZAP1, SLMAP, PEAK1, HSPA4, ILK, PARD3, MON2, SKIC2, FRYL, BAIAP2L1, API5, RAPGEF6, TONSL, DEK, TPR, CD2AP, BAG3, DROSHA, SRP9, CMTR1, DBNL, RPL14, FIP1L1, TP53BP2, ALDH7A1, AHNAK2, ERP44, P4HB, RPL7, EDC4, RAB3GAP2, RPL21, ATIC, TNPO1, HNRNPLL, SET, AP3B1, SIPA1L3, NOP9, AHNAK, YBX1, COIL, RPRD2, LTA4H, RNF213, BUB3, EXOC4, CCT3, DCP1A, PALS1, PALLD, TSR1, EPS15, NUCKS1, SPAG5, FHOD1, AGL, ACTN4, CTR9, PPP6R3, RPL6, MALT1, ACTN1, ACO1, DHX30, NHSL3, LRRC59, CNOT1, ZMYND8, FUBP3, PPIL4, RAD50, PPFIBP1, SFSWAP, PPP2R1B, WDR70, SYNE2, AP1B1, RSL1D1, GOT1, UBA6, PHGDH, ANLN, ERAL1, PA2G4, GTF3C2, RAB3GAP1, VDAC1, TEX10, MPHOSPH10, SPAG9, RIF1, UHRF2, RPA1, MOV10, PRRC2A, CCDC77, MED14, NOL9, CCAR1, PATJ, TMOD3, ZMYM3, KPNA2, DDX3X, HEATR5B, MRPL13, LTV1, ACLY, CFL1, RBM12, IMPDH2, RBMXL1, DDOST, ALDH18A1, DOCK6, SF3B2, RPL7A, FARSA, RPS18, IDE, SENP3, RPL13A, OLA1, RPS26, DHX36, OTUD4, ACTR3, CPNE3, DDX50, POLDIP3, GOLGA2, RICTOR, SRRM2, PPAN, MAD1L1, SLAIN2, MYO1C, MED16, EIF2S1, SMARCC2, RBM7, MYH10, MCM3, PSPC1, TNS3, USP15, LSM2, SRSF7, TRIP12, NSA2, EIF3L, CCT6A, RRP8, CAND1, TUBGCP6, ALKBH5, KPNA3, CHTOP, WDFY3, SPATS2, SCAMP3, ARID1A, MYBBP1A, CCAR2, ARPC1B, EIF2D, GLO1, PARP4, ALDH16A1, NUP88, HDGF, DHX9, ZNF185, YBX3, PFN1, H4C9, SMN2, TUBA1C, PCMT1, STRAP, FKBP4, ABCF3, ATR, H4C12, NOL6, PRP4K, DOCK7, AGPS, NCAPD2, CENPE, AP2A2, PEPD, MAP3K20, RBM12B, PYGB, KIAA1671, DENR, RBM15, ARL6IP4, CLASP1, RPS3A, TPI1, DLD, IPO5, RPS13, RPS12, SSB, H4C8, CSDE1, CLUH, BAZ2A, IMMT, FKBP3, FOCAD, CPSF2, DYNC1LI2, NUP214, NPEPPS, KPNA1, LIMS1, CLASRP, MRPS5, SYNCRIP, MICALL2, PPP6R1, TOMM34, MRPS30, LEO1, ROCK2, SART3, GOLGB1, RPS4X, HNRNPH2, HK1, GEMIN4, CCT7, TK1, RTF1, WIZ, DYNC1LI1, KIF15, QTRT1, POLR1B, UQCRC1, BCCIP, MED12, ARCN1, GYS1, ALDH1L2, DDX18, MSI2, AMOTL1, PDAP1, UPF3B, RARS1, AQR, TRMT10C, SQSTM1, HSP90AA1, H4C14, SACS, FNDC3B, AKAP1, SUZ12, AMPD2, SFN, NRDC, PRKRA, PSMD2, NMT1, GTF3C1, LMNB2, TPT1, YWHAZ, RBBP4, FHL2, NBEAL2, PRPF6, WDR43, WDR33, MGA, UBE4B, TJP2, KIF1B, SP100, DAXX, LBR, RNF214, LSM14B, POLR2B, ATG3, UBAP2, PRKDC, NOP2, RPS6KA3, PATL1, XPO5, BMS1, PHF3, H4C15, ATAD3B, BYSL, CIP2A, DTX3L, CDK12, PCF11, PCNT, TARS2, LTN1, UQCRC2, SDAD1, CIRBP, RBM19, SAFB, TASOR2, NEDD1, TLN2, EIF3H, THUMPD3, RIOK1, CIC, RELCH, TCF25, ANKS1A, ERBIN, CHD8, SUB1, SF3B3, LRCH4, OBSL1, IARS2, DGKA, KLC2, EIF6, FDXR, AAK1, BICD2, GLS, APEH, POP1, HDAC2, MCM5, ADI1, CRYBG3, ATAD2, HAUS6, SFPQ, WDCP, S100A10, FKBP5, GAPDH, NKRF, SND1, PTPN13, ILF2, G3BP1, HEATR1, HNRNPA0, SON, TUBB, RPL17, NOLC1, FYCO1, DPP3, STIP1, TRIP6, HDLBP, LMNB1, DNAJC13, GDI2, SART1, FBXL18, SUGP1, ITPR3, ARHGEF17, DHX29, RBM4, NBAS, ZNF579, GCN1, TAB2, METAP1, MYO1B, RAN, BAZ1A, SEC23B, ZRANB2, ZFC3H1, POLA1, NEK9, ZC3H7B, DHX15, EEF1B2, EIF1AX, KATNB1, HSPBP1, ACACA, EIF2AK2, JPT2, KLC1, CYB5R3, CLINT1, RPL22, RBM14, RPL32, CDC5L, PCK2, IPO7, CLIC4, ICE1, BTF3L4, HNRNPL, KHDRBS1, KANK2, GOT2, CPSF6, NDC1, NDRG1, CSRP1, HNRNPDL, CANX, PRDX6, LMAN1, PRMT5, CSTF2, TXNL1, DDB1, RANBP9, ARHGAP21, NCKIPSD, TSN, ZC3H13, IK, SETD2, LASP1, INTS3, AP2A1, STAU1, RPS28, SEC13, CDK4, DAGLB, TMA16, ATP6V1B2, VARS2, HGS, CHTF18, COPB1, CAPN1, COPG2, FTH1, HNRNPA2B1, LRRFIP1, UHRF1, PRRC2C, TUT4, NR3C1, MIF, NUP160, TDRD3, EDF1, MANF, ITCH, ZNF318, PABPC4, PDIA6, SCRIB, PKM, UBR5, DLST, RPS25, MCM7, GALNT2, EFTUD2, FMR1, ASCC2, XRCC6, PHF6, CLTB, SMAP1, WDR11, TUFM, DPYSL2, YARS1, ZNF326, GNAI3, PRDX5, SACK1H, EPB41L2, H1-2, CSK, LUC7L3, DDX10, MYO6, RPL5, XRCC5, PTBP1, DARS1, DIS3, PIK3R4, HSPA5, ZW10, HELZ, PPP5C, TARBP1, QKI, KIFBP, LMNA, CCDC59, SLK, HMGB1, PLS3, KIF23, PHLDB2, ADSS2, RPP25L, TRIM33, TSLIG3B, RANBP2, COPG1, DNAJA1, MPST, RNF40, PDLIM4, PCBP1, GCC2, ANXA6, KNSTRN, TRIM27, ARHGEF40, TJP1, HELZ2, DDX52, PALM2AKAP2, YTHDC1, MAVS, SRSF1, NFKB1, BOP1, INTS1, SEPTIN7, RPS15, CNOT2, ABCF2, NFKB2, CARS1, MARCKSL1, TUBGCP2, USP24, RPAP2, BCL9L, TRA2A, PLAA, POLR1A, ARHGEF1, ANKHD1, MTR, RANGAP1, SBF1, FHL3, RPS8, ARAP1, PLEC, NOL10, RBMX, KIDINS220, RPS2, GOLGA3, TBC1D15, RBM22, YTHDF2, GTF3C4, BUB1B, ARHGDIA, GNL3L, PDS5A, RCC1, SETD1A, KDM3B, HNRNPAB, CNN3, EIF4ENIF1, SMG8, LIMD1, SEC24C, ZMYM2, NPM3, YWHAQ, EIF3I, OBI1, NPM1, FLNB, EIF2S2, OGFR, MRPL28, UTRN, HDAC1, OXSR1, DIDO1, PPP1R10, TRRAP, TFG, TOP1, TUBB2A, TXNRD1, SDCBP, SMARCC1, TRAP1, BRD2, MRPL45, CEP97, CNOT12, RPS14, TAGLN2, PUM2, PC, ATXN2, ELP1, RRBP1, NUCLEOLIN, PM20D2, PUM1, CHAF1A, NOSIP, LARP1, NCOR2, DYNC2H1, TBL3, NONO, TOPBP1, ZNF622, CUL4B, OFD1, ZFP91, WDR3, EIF3B, CAVIN1, TAF15, SLC4A1AP, LGALS1, ANXA11, GRSF1, NCAPD3, ANKZF1, LMO7, RYBP, PABPN1, GTSE1, ENO1, PMPCB, USP34, ANP32B, ITPRID2, MRPL4, DLGAP5, KPNA6, ZC3H15, TARBP2, TBC1D2, GFPT1, PARK7, RIOK2, PPM1G, DDX47, U2SURP, DDX42, RPL3, PTCD3, ATXN2L, PPP1CC, RPL13, SH3PXD2B, SUMO3, BPTF, ANAPC1, SNRPA, CDC20, XPNPEP1, MSN, FAU, CNN2, KNTC1, DDX39B, WDR1, SCRN1, PRPF38B, PCBP2, FBXO30, HSPA9, RBM39, LIG3, DRG1, DDX5, NMD3, SEPTIN2, GPI, CEP128, CYFIP2, XPOT, GART, TTI1, HSPB1, PRPF4, TCEA1, BZW2, SVIL, PPP1R12A, WARS1, PRRC2B, RPLP0, OSBPL3, EIF4G3, CS, SHMT2, CWC22, SH3KBP1, TRIM56, PIBF1, SQOR, MTHFD1, HNRNPC, SMN1, KRI1, HIP1R, WDHD1, PDHB, BRD4, RPS3, CCDC14, UTP15, RDX, MTA2, H4C4, MMS19, ATL3, U2AF2, NAT10, PNO1, PQBP1, RNH1, CNDP2, DNAJA2, UBR3, CSRP2, AKAP17A, PPP4R1, CCT2, ALDH9A1, NKTR, YWHAE, THRAP3, CCT8, CPSF7, LUC7L2, FSCN1, RBM10, HMGB3, EDC3, S100A2, ZC3H4, NOL8, MRPS7, BOLA2, PITHD1, TXLNA, ADSL, PRPF8, RPL34, MTREX, SMPD4, GTPBP4, SGTA, EPPK1, EEF1D, NCKAP1, CCDC86, RANBP3, POLG, CKAP4, KPNB1, PSMF1, MSH2, RBM4B, TNRC6B, CHD2, RRM1, USP36, PPIG, PDCD6IP, MACF1, GATAD2B, POLD1, NUP205, DFFA, TSLIG3A, DNAJC2, FXR1, NIBAN2, HNRNPA3, VCL, RUVBL1, DNAJC8, KIF18B, ZNF638, TXNDC5, RPS20, DLAT, XRN2, LARS1, HNRNPR, PHF5A, TACC2, SF3B1, TWF1, SLC20A1, PNN, RBBP7, UBE3A, RPS9, MRPS18A, MBD2, MDH1, PURB, SUPT6H, KIF11, ODF2, NAA25, PELP1, PCBP3, RPL10, PXN, EIF3A, RB1CC1, TUBGCP3, ZMYM4, EIF4EBP1, PPA2, CYFIP1, MRE11, RBM6, LDHB, UTP14A, CNPY2, HSPA8, ZNF106, THOC2, ASCC3, AIMP1, GTPBP1, ACIN1, MBNL1, RNPS1, RPL11, PTK2, ANKFY1, RAB1B, LRBA, EIF3D, PKP2, IQGAP3, PHF8, CPSF3, HMGA1, SMCHD1, KIFC1, RRAS2, DHX57, TANC1, EIF4G2, YTHDF3, LLGL1, ZC3HAV1, USP8, GAPVD1, MTOR, RNPEP, H4C16, TARS1, CDK5, UBE2M, TRIM28, CIT, IKBKG, UTP20, RPP30, ANP32E, TP53BP1, ANKLE2, AARS2, GBE1, CAMSAP2, EEF2, VIRMA, RAVER1, ZC3H14, TRIP11, KNOP1, BLM, RTN4, GIGYF2, DIAPH1, TARDBP, BAZ1B, CAPZA1, CHD1, DBR1, SPECC1, RBM25, CORO1B, KMT2B, DDX17, RPAP1, HTATSF1, STRBP, PPP1CB, TPX2, RPL18, PAFAH1B2, SRP68, UBE2O, RHOT2, SMARCA2, TMPO, PSMD7, LIMA1, NCAPG, ATP6V1A, SRP72, ZNF598, EPG5, MRPL42, CFDP1, SLC25A3, NOC2L, GRIPAP1, PEBP1, RPS16, EIF3E, EIF4A3, MDC1, SEC24D, RPS5, DYNLL1, PSMC3, ARHGEF2, LUC7L, FUS, OPA1, HUWE1, NELFE, ZCCHC3, RPL10A, CHERP, H4C13, DUS3L, RPLP1, IPO8, DYNC1I2, DCAF13, RBBP6, HMGB2, MTDH, EBNA1BP2, EIF5B, HECTD1, UPF1, PGM2, HAUS5, TLE3, VCP, SUMO2, TASOR, H1-4, TSC1, NUP35, ZNF687, DLG1, PSMD9, MYH14, SUN1, ATP2A2, ERH, EIF2S3, WDR36, S100A11, THADA, MRPL43, CAD, PKP4, WDR6, MED13, DDX46, DDX41, PPAT, RPF2, CTTNBP2NL, ESPL1, MCM3AP, LAS1L, RPS17, PPP2R1A, G6PD, RPL18A, PUF60, PDCD4, RPS7, PGD, PRMT1, AP3D1, CWC25, CBX5, SLC16A1, BASP1, RANBP6, GIPC1, ATP1A1, DDX24, DCTPP1, CACYBP, CKAP2, TTK, IRF2BP1, RPTOR, EIF5, SMARCA5, TBCD, NSUN5, SMC3, SAFB2, TOP2B, YWHAG, PCM1, MRPS9, RPS24, REXO4, EIF2A, YTHDF1, PTPN11, INPPL1, PTGES3, PURA, PSMD5, UTP18, NCAPG2, NOC3L, CEP85, WDR75, LGALS3, PLIN3, ARHGEF12, CTNNA1, HK2, LARP4, EHMT1, VPS13C, STAT6, GNB1, MAPRE1, RRP1B, PAK4, GSR, CAST, HEATR6, HDGFL2, PKP3, SACM1L, HDAC7, RPS23, MYO9B, SIPA1, HNRNPM, POLR3A, FUBP1, PFN2, DBN1, DNAJC7, TCERG1, ENAH, INF2, HADHA, APEX1, MRPL37, SETDB1, CCT4, HGH1, TIA1, RIOX1, CDK9, PRKCI, HNRNPUL1, TUBA4A, PLRG1, XPO7, CLIC1, MAP4K4, TOP3A, MAPK1, H4C11, YES1, ELOA, PPP1R18, C8orf33, SYNRG, HIP1, CSTB, FAM91A1, LEMD3, GIT1, AHCY, ANKRD17, MAP1S, NAP1L1, RPL23A, GSPT1, MRPL2, TRIO, RALGAPB, KIF5B, RRP15, SPATS2L, GBF1, UBR2, GATAD2A, MCM2, IWS1, NCBP1, PTPN12, ARHGAP32, ASS1, SF3A1, VARS1, WBP11, CAP1, HDGFL3, RPLP2, RSRC2, RPL29, CDV3, GPATCH8, PPFIA1, ARID1B, BRD3, POLRMT, RPL23, DIAPH3, RRP1, CCDC88C, TELO2, ELAVL1, LUZP1, DUSP11, NF1, HP1BP3, MKI67, DDX20, MRPL41, NARS1, ELAC2, IPO4, PHF14, NUP133, H4C2, VASP, BTAF1, MFAP1, PREP, SMARCA4, PITRM1, PUM3, EML4, THOP1, PPHLN1, AKAP13, NISCH, SLC25A13, URB2, SCAF8, GTF3C3, CBL, CEP55, ADH5, GTF2F1, PPA1, SNW1, DCTN1, CORO7, STAT1, GLRX3, APC, CORO1C, ATM, MEPCE, CAPG, PLEKHA5, TRA2B, GCLC, XRN1, SRSF3, GEMIN5, H4C6, TTLL12, SLTM, PLCG1, SRCAP, NCAPH, SOWAHC, PSMC6, GTF2I, USP5, FLNA, NUMB, RBM45, CSTF1, GMPS, IGF2BP2, NAP1L4, CDC37, RPRD1A, SUGP2, HNRNPA1, WDR81, RBM28, TRIM24, MAT2B, HSPH1, TMX1, TSC2, SMC2, EIF3G, RPL31, EPRS1, IPO9, RAB5C, PRKAR2A, RAVER2, WDR77, NFX1, ZCCHC8, AKAP8, DDX28, NME1, RPL27, MCMBP, ANXA3, SHKBP1, GPD2, URB1, PHLDB1, CDC73, USP9X, CAPZB, EZR, XAB2, SDE2, GPX1, PFAS, CCT5, SEC23A, HERC2, SUPT5H, FLII, KHSRP, CDC42BPA, NHP2, CLTA, MAP1B, SMG9, PRC1, SNTB2, RUVBL2, HNRNPF, HECTD3, RPL26, NOP56, RALY, DGCR8, CBX3, ANKRD52, SKIC3, ACOT7, ELL, PDE12, C1orf35, TOP2A, ADD1, PAFAH1B3, ETFA, RPSA, PTBP3, GPHN, RPL24, RRS1, PRPF38A, PPP1CA, ARGLU1, RPL22L1, PARP1, JMJD6, YWHAB, DNAAF5, DDX21, SSRP1, OAT, PSME4, RPL28, SRSF10, PGK1, SRSF6, SPTAN1, MRPL3, KIF4A, KIF1C, UNK, PML, THUMPD1, LYAR, PPID, EXOSC10, PPP1R13L, UNC45A, PHB1, SEC31A, HAT1, DNTTIP2, DST, NUP107, USP10, PWP2, TRMT2A, ABCF1, ARFGAP1, MAP7D3, INCENP, SERBP1, EIF4B, TKT, RBM33, PPP2R2A, RPL35, SDHA, MAP2K1, CELF1, HSD17B10, SRSF5, SRSF11, SRRM1, SRPK1, UACA, MSH6, RPL30, PDIA3, TUBB4B, COPB2, MYO18A, PDCD11, PCNA, GAK, U2AF1, PPP6R2, DSTN, SLIRP, MRPL24, RAE1, TCF20, ACO2, DDX23, NSF, FTSJ3, FERMT2, ACP1, MIDEAS, RUFY1, MACROH2A1, CSE1L, UBAP2L, LARP4B, NDC80, CKMT1B, ARFGAP3, HMGCS1, ACADVL, SEC61B, CTNND1, RPS10, RTCB, MYCBP2, CDKN2AIP, TPP2, TACC3, LRCH3, STRN4, RBMS2, MOCOS, NKAP, ANK3, EIF4G1, MAT2A, ANP32A, NOP58, PRPF31, DHX8, ILF3, DKC1

Column: 41467_2020_16168_MOESM5_ESM.xlsx-RBP_catalogs-Gerstberger2014
Caption: Previous work demonstrated that the canonical RG4 sequence G3A**2**  Supplementary Data 2
Genes (1529): METTL1, MRPL37, NOL10, ADAD1, RBM15B, SART1, RBMY1A1, SNRPC, RCL1, EXOSC5, TIA1, MRPL43, RPS10, RPL35, ZNF385A, TARS1, GTF2F1, CMSS1, RNASE12, POLRMT, ELAC1, PRPF3, GEMIN7, NXF2, KARS1, MAZ, MRPL53, SNIP1, EXOSC4, MRPS24, DNAJC21, TRDMT1, TUT7, SF3A2, RBMY1D, MRPL36, NOL3, DDX59, RPL27A, EEF1AKMT2, PUS1, HELZ, EIF3G, CNOT4, MCTS1, OASL, SF3B6, MTFMT, USP39, U2AF2, LSM2, HNRNPK, NSRP1, WDR4, SRSF1, PIWIL4, TARDBP, RNF113A, YARS1, MRPL32, EXOSC9, SLU7, RPL3L, ZNF598, MTG1, NOL8, DNAAF2, PATL2, RPF1, NANOS3, NSUN4, EEF1A1, CPEB3, MRPS35, EIF1, MKRN1, WARS2, PIH1D2, ZCRB1, DDX31, FXR1, PCBP2, EWSR1, IFIH1, RARS1, SLTM, PPARGC1A, EIF2B1, TSR3, RPS3A, RPL4, MRM2, AUH, CDC5L, ZNF106, MAK16, RRS1, MKRN3, RIOK3, SUPT4H1, RPP21, GFM2, PABPN1, RPL6, PUS10, MRPL46, RPL9, THOC1, PUM2, EEF2K, SRFBP1, DDX60, DDX54, PARS2, DHX16, DUS2, EARS2, ZNF622, MRM3, XAB2, RBFOX2, RIOK2, MRPL28, RUVBL2, ADAT1, DHX58, NUP42, RTF1, SARS2, AEN, CAPRIN2, IPO7, RPL8, HENMT1, EEFSEC, SRP68, MRPL18, TENT4A, TXNL4A, HNRNPC, PAN3, PRP4K, RBM43, RBM12B, POLR2K, CCNT1, PA2G4, MBNL2, USP10, RBM25, URM1, EXO1, EIF2S3B, DUS4L, TRMT44, RPLP2, PAPOLA, GAPDH, THUMPD1, TSN, WARS1, GPKOW, RNPC3, IGF2BP2, DIMT1, LARS1, RIDA, ZCCHC9, PUS7, PNPT1, CARS2, PQBP1, LARP1, MSL3, CPSF1, SSU72, MRPL17, LONP1, PDCD11, DDX23, HNRNPL, RPS9, FARSB, DNMT1, ILF3, GAR1, DAZ2, LRRFIP1, SKIC8, TRMT1L, RBM26, KHDC1, DXO, LUC7L, DCAF13, JAKMIP1, BCDIN3D, IPO8, SUZ12, DIS3L2, RBMX, RRP36, KHDC1L, ZC3H12A, NAA38, LUZP4, RPLP1, DDX42, BYSL, ENOX2, UTP11, TYW5, PABPC1L2A, AKAP8L, NOL12, CCAR1, FMR1, MEX3B, FRG1, SRP19, KAT8, MRPS15, UBAP2L, SRRM2, CPSF4L, NHP2, DAZAP1, DUS3L, EXOSC3, EIF2B3, MSI1, NOP16, RBPMS, DZIP1L, DHX40, ATXN1, POLR2F, PUSL1, PRORP, RNASE10, ALKBH5, ANKHD1, FBLL1, TAF9, MAGOH, DCPS, NOP53, CSDE1, MRPS17, IARS2, RPL12, PURG, SUGP1, MRPL3, SNRPE, RNASET2, TRMT5, ESRP1, CSTF2, MRPL52, VARS1, ZC3H4, TRMU, RPL39, NOM1, NPM3, CPSF2, CIRBP, IPO9, RBM20, RPP25, TCERG1, LUC7L2, METTL5, TDRD7, SREK1, EIF2B5, RPL27, FXR2, ZFP36L1, NFX1, GNL3L, FASTKD2, ELAC2, BICC1, SLIRP, MRPL49, DICER1, INTS12, RPS18, RANBP6, PNN, IPO4, POLR2J3, HNRNPDL, CALR3, CRNKL1, HNRNPM, RNASE6, SRP72, NSUN6, RPS4Y1, STRBP, TRMT1, NXF2B, N4BP1, PTGES3, TLR8, TENT2, RBM23, PIH1D1, RO60, C2orf15, PRDX1, ABCF1, LENG9, HNRNPLL, TDRD15, EIF1B, XPO4, R3HDM1, CNOT8, IMP3, MRPS26, CHERP, SNRPA1, GEMIN5, DDX19A, ADARB2, TST, NUDT16L1, LSM11, ENDOV, R3HCC1, EIF3K, NOVA1, KGD4, PUS7L, EIF5B, TSFM, TRUB2, MVP, EIF5AL1, HARS1, ZFP36, EIF3C, METTL25B, TNPO2, POLR2H, QRSL1, ABT1, TRUB1, MRPL39, DDX51, PTCD1, RPS8, SRRM3, IPO13, PHRF1, SNRNP200, CSTF1, RPS19, PRPF38A, YTHDC1, RPL35A, RBM34, RBM38, LARS2, RNASE8, RPL36AL, DDX53, EIF3I, SMAD9, ZC3H12C, AFF2, ZCCHC7, RBM42, CELF2, LRRFIP2, EIF3A, NONO, NOP10, EIF4B, RBMXL2, PTCD2, RPL22, RPP14, TFIP11, CSDC2, DDX39A, ERN1, PRPF39, ARL6IP4, INTS3, NOB1, CELF5, USB1, DHX33, PRKDC, DHX38, LCMT2, TBL3, NAF1, RBM19, RPL13A, POLR2A, METTL2B, NOCT, C11orf68, XPO6, TNRC6B, RPL7L1, REXO1, PUM1, PABPC5, TDRKH, CLASRP, PAN2, CAVIN1, NSA2, SNRNP27, DDX10, LSM12, TERT, AFF4, PCBP4, AGO3, EBNA1BP2, DDX60L, POLR2G, RNASEH1, SRBD1, EIF3L, SUPV3L1, SMAD5, RRP8, RTCA, MRPL24, RAE1, BMS1, CARS1, SRP14, MRRF, URB2, RPL13, UBAP2, HNRNPUL1, YTHDF3, RBM4B, MRPL2, SRSF6, WDR5, AKAP17A, RALY, PTRHD1, THOC5, SND1, MRPS21, FBXO17, EDC4, PAIP2B, LSM5, ENOX1, RPF2, RPL28, RRBP1, RPUSD4, EIF5, DDX46, EIF4E3, RANBP2, RIOK1, R3HCC1L, ZGPAT, RPS3, RPS27, PCBP1, ERI3, NARS2, RPL38, RBM24, RPS28, RPL15, DDX47, PTBP1, CD2BP2, TFAM, SMAD3, SKIC2, PARK7, EXOSC2, UTP18, RBFOX3, RSL1D1, QTRT2, DDX39B, RAMAC, DDX41, ADAT2, MPHOSPH6, RPS6, RPL32, DDX25, PNRC2, PIWIL1, SMAD1, EIF4E2, NOA1, DDX20, TRMT11, RPS26, SHQ1, TRMT10C, MAEL, NSUN7, WDR12, PRPF8, MRPL34, MRPS33, DRG2, RPSA, ERI1, NOP14, SMG9, TRMT2B, DQX1, PPIE, UHMK1, TSEN34, PNLDC1, RBM8A, THOC7, PPIH, VARS2, GSPT2, C1D, SNRNP40, PCBP3, SECISBP2, TFB2M, RBM28, ZCCHC13, CTIF, AZGP1, RPS27A, EIF2B2, ZC3H12D, DDX28, BRIX1, APOBEC2, RNASE4, AQR, SURF6, LARP7, SERBP1, ISG20, EIF3D, SMN2, YBX1, RRP9, PPIL3, GLE1, SPEN, THUMPD3, POLDIP3, MEPCE, INTS10, MRPS22, MKRN2, MARF1, ASH1L, DDX56, PRKRA, ABCE1, IFIT3, RPL36A, GPATCH8, RBM45, LRPPRC, CPSF7, EEF1A2, SAFB2, TRMT10B, EXOSC8, NSUN5, RBMX2, RPL18A, DHX9, CLK4, CELF6, RPL26, INTS1, ZC3H3, RBM7, BARD1, HNRNPU, TRIT1, MRPL21, OAS3, DAZL, RBM22, HARS2, DDX5, DARS2, HABP4, EIF4E, HDLBP, ZCCHC8, RPP40, MRPS7, RBM4, RPS11, POP7, PTBP3, RPS24, LSM14A, AGO2, CNOT1, FUS, UTP15, RPL37A, MTIF3, CNOT9, SCAF4, RPP38, MRPL1, STRAP, TARS3, MTRF1L, MRPL41, RNASE1, RBMS1, EIF2S1, HNRNPA2B1, CANX, PPARGC1B, SMG6, TFB1M, PELO, REPIN1, BZW2, API5, PTBP2, RRP12, PRPF31, R3HDM2, UTP3, C1QBP, RAVER1, TGS1, CAPRIN1, SCAF11, SSB, NCBP2L, PABPC4, PIWIL2, BAZ2A, RNASEK, RPL23A, TYW3, NOC4L, HEATR1, U2AF1L4, NOL7, STAU2, INTS6L, TUFM, IFIT2, MRPL35, HNRNPR, HNRNPH3, OAS1, UTP6, EIF2AK4, KIN, DYNLL1, MRPL13, LSM14B, POLR1G, RPS27L, TRNT1, ZCCHC2, RPS15, HEXIM2, YBX2, EIF2D, RPL10L, RPL22L1, RP9, LIN28A, MEX3D, EIF4H, TRIM56, RRP1B, UTP14A, LARP1B, PRR3, GPATCH4, DDX6, TEFM, GTPBP2, HNRNPH2, RRP15, RAVER2, TNPO3, UPF3A, PYM1, TRA2B, ENDOU, SNU13, LSM6, MRPS34, ATXN1L, SRA1, SNRNP48, MRPS18C, RPS4Y2, TIAL1, UPF3B, CELF1, YTHDF2, SF3B3, CPSF6, ADAD2, YBX3, DAZ4, DDX3X, INTS8, PDE12, FAM120A, RSRC1, ELAVL3, TSEN2, ZMAT3, DNAJC17, MRPL54, HNRNPD, TUT4, MRPL19, FTSJ1, SNRNP35, POLR1E, THUMPD2, SMG8, CNOT6, SNRPB2, PRPF4, ALKBH8, SF3B4, XRCC6, RBM10, NOLC1, NOC2L, ZC3H7A, NUDT16, AIMP2, TNPO1, TDRD3, DDX19B, TSEN15, KHDRBS3, SRPRA, NAT10, EEF1G, CCAR2, EIF1AD, FAM120B, REXO2, EXOSC1, DHX15, RC3H2, DZIP3, NIFK, CCNT2, ANGEL2, HNRNPA1L2, THOC6, EIF1AX, AARS1, GNL3, SPATS2, CNOT6L, ESS2, MRPS27, RPS12, MRPL38, RBM39, RPL7, ISG20L2, DIS3, FAM120C, FCF1, RBM12, APOBEC1, TSLIG3C, ZRANB2, AAR2, NUP153, MRPL45, TRNAU1AP, RNGTT, LARP4B, THOC3, FASTKD4, AGO1, DDX50, RARS2, ZC3HC1, SF1, MARS2, KRR1, LSM1, SCAF1, ZMAT5, TRIM71, EXOSC7, CWC15, FDXACB1, SMAD7, PPP1R8, RBMY1B, YARS2, PRPF40A, RPS17, IGHMBP2, CPEB1, PARN, ZNF346, AARSD1, CNP, PNO1, PTGES3L-AARSD1, ISY1, FBL, SETD1B, EIF4G1, CELF4, PSTK, ZNF473, EIF3M, EMG1, HNRNPH1, RTL3, MRPS5, NXF1, EIF2A, RBPMS2, WDR3, HBS1L, ELAVL4, MSI2, TSNAX, EIF5A, DHX37, WDR83, MRPL12, EIF3B, BCLAF3, FUBP3, RALYL, CWF19L2, SUGP2, ZNF239, CMTR1, CARHSP1, ZC3H6, GRWD1, GNL2, RPL41, RPUSD1, TRMT10A, TRPT1, SNRPN, ZC3H14, PABPC1L2B, TRA2A, NOP2, CPEB2, RPP30, SEPSECS, PSIP1, MRPS9, RRP1, RPL29, TOP3B, SRSF9, RPL39L, MRPS11, HNRNPAB, INTS11, ZCCHC14, GEMIN4, SRP9, ZC3H18, SF3B1, AGO4, ADAR, DDX3Y, DDX1, ELAVL2, EXOSC6, IGF2BP3, PPAN, MEX3A, AKAP1, MRPS16, LUC7L3, FASTK, UBA1, RBM33, RPS4X, RNASE11, URB1, DHX32, MRPS31, ZNHIT6, RPS2, MRM1, RBMS3, LSM3, UBA52, RPS5, ERAL1, BOP1, TARBP1, ANKRD17, RAN, SLC4A1AP, RBM47, DCP1B, SART3, RDM1, MRPS30, PTCD3, CACTIN, CMTR2, CPSF3, ERI2, ILF2, ZNF326, CPSF4, GFM1, NSUN2, AGFG1, DYNC1H1, APTX, SNW1, NSUN3, SF3B5, PAPOLG, EIF4ENIF1, TLR7, ZFR, CWF19L1, MRPL42, TDRD10, TPR, DHX36, SRP54, HNRNPA1, SUPT5H, ENDOG, EIF2AK1, EIF2S3, DUSP11, SNRPG, NMD3, RUVBL1, DDX43, TEX13A, ASCC1, PHAX, NARS1, TENT5A, MRPS12, MTRFR, MTRF1, TRIM25, WRAP53, POLR2D, FAU, RPL26L1, NOP9, STN1, EEF1B2, INTS2, EIF3J, IMP4, MRPL27, SAMHD1, RBM27, OAS2, MRTO4, ALYREF, SNRNP70, PRPF38B, HTATSF1, EIF2AK3, REXO4, EIF5A2, G3BP1, TDRD6, AARS2, PURA, PEG10, MTREX, TRMT6, IGF2BP1, RSL24D1, NPM2, TRMT61A, HNRNPA3, PABPC1L, MRPS18B, YTHDC2, PRPF6, KHSRP, RPS15A, EIF3CL, EZH2, RNASE9, KPNB1, DHX30, TSR1, PRPF19, NOL6, RPL10A, SPATS2L, YRDC, DHX35, MRPS28, UPF2, CNBP, RBFOX1, DDX55, ADARB1, UPF1, SMAD2, CTU1, GPATCH1, MRPL16, APOBEC3F, MRPL10, TOE1, MYEF2, TNRC6A, RBMXL1, NANOS1, SIDT2, MRPL48, MEX3C, RBM41, RANBP17, RNASE7, PDCD4, SRSF11, CLK2, DDX21, PWP2, HINT3, HNRNPA0, GTF3A, CLK3, TNRC6C, SAP18, PABPC4L, EIF1AY, DALRD3, CASC3, RBBP6, SRSF7, CNOT2, RBM6, INTS5, SMG1, FYTTD1, SFPQ, ATXN2, DDX24, NOL11, SWT1, DHX29, MRPL47, RPUSD2, LSG1, DCP1A, PUS3, RNASE3, SPOUT1, RNASEH2B, IFIT5, SMG5, ZC3HAV1, UTP23, GRSF1, RBMXL3, RPL21, FASTKD1, XPO1, THOC2, SRSF5, POLR2J, RPL37, WDR46, KHNYN, PRIM1, MTERF4, PPP1R10, SLBP, NOVA2, PRPF40B, RBMY1E, NXF3, FASTKD3, NUFIP1, RPL10, ERN2, MIF4GD, ZRSR2, CCDC59, BUD13, CNOT11, GNL1, EIF2B4, SNRPB, EIF2AK2, TSR2, EIF4A1, LAS1L, NPM1, SARNP, LSM4, NUCLEOLIN, PAPOLB, MRPS23, TRMT112, MRPS2, TSEN54, PABPN1L, CTU2, FARSA, TRMT2A, SRSF8, DEK, EPRS1, ADAT3, ESRP2, ZFR2, CSTF2T, PPWD1, TAF15, GEMIN6, MRPL40, RBM15, PPIL4, RBM18, NGDN, DRG1, MRPL33, BCLAF1, NELFE, PARP1, DARS1, DAZ3, BAZ2B, DDX4, MTO1, MRPL58, SMNDC1, LIN28B, LSM10, DAZ1, SRSF2, CNOT3, EIF2S2, HELZ2, DNTTIP2, XPO5, ZNFX1, GUF1, RBMY1F, TRMT13, MOV10L1, PRPF18, CWC25, SETD7, MRPL50, PPRC1, EXOG, PABPC3, RBM17, CWC27, MRPL11, ALKBH1, IFIT1B, TUT1, PDCD7, RPL30, RNF113B, ZCCHC3, CALR, METTL2A, PSMA1, TLR3, RBM48, PTRH2, PSMA6, SRSF12, EIF4E1B, APEX1, SAMD4B, QKI, MRPS18A, MRPS14, AIMP1, CDC40, GTPBP1, SUB1, KHDRBS2, RBMS2, MBNL1, FASTKD5, ACO1, ZC3H11A, AFF1, SNRPD3, CNOT10, PUM3, DDX17, BZW1, MTHFSD, ACIN1, CDK5RAP1, SF3A3, LRRC47, CWC22, EIF3H, CRYZ, AFF3, DKC1, APOBEC3H, SRPK2, SECISBP2L, SRSF10, RPP25L, PLRG1, TARS2, GTPBP4, INTS7, RNASE13, TDRD9, PTRH1, ZNF579, DHX57, MRPL15, EIF4A3, ZNF768, NOP56, SF3A1, RPL14, SON, RPS16, EEF1E1, BOLL, SETX, NUDT21, EED, PHF5A, MRPL57, MRPS6, HNRNPUL2, ZFC3H1, CELF3, SMAD6, RTCB, DCP2, GTPBP10, RBM3, RNASE2, MRPL9, ARHGEF28, DNMT3B, RBM14, EIF4A2, GEMIN8, RNF17, PATL1, AKAP8, BRCA1, XPOT, XRN2, ZC3H8, RPL24, RRP7A, DIS3L, DND1, MTPAP, SMN1, TDRD12, SNRPF, NOP58, RPS19BP1, PARP12, MATR3, SF3B2, SRRT, MAGOHB, DZIP1, LSM7, FTSJ3, SNRNP25, SBDS, SRRM4, POLR2E, RPL5, ZMAT2, UTP14C, IPO5, HNRNPF, RBMY1J, L1TD1, IARS1, UBTF, INTS9, GEMIN2, TTF2, INTS6, MRPL30, EIF4G3, CHTOP, MRPS10, RNASEH2C, FTO, IFIT1, PSPC1, RIGI, RPS25, SRSF4, EXOSC10, SYMPK, TENT4B, POP5, APOBEC4, FUBP1, CSTF3, TARBP2, PLD6, CCDC86, SAFB, SRRM1, DGCR8, TXNL4B, SNRPD2, ELAVL1, RC3H1, PES1, TYW2, SUPT6H, ZC3HAV1L, TRIM21, DNAAF6, NCBP1, CNOT7, EFTUD2, METTL3, LARP4, NANOS2, MTIF2, CDK9, ANGEL1, THG1L, RBM11, TRMT61B, NXT2, ZCCHC24, YTHDF1, MRPL23, APOBEC3G, RPL17, MOV10, RPL23, TOP1, UNK, GATC, POP1, DDX52, DDX49, TDRD5, MBNL3, GTPBP3, RPL34, MRPL14, RPLP0, LARP6, XRN1, NYNRIN, FIP1L1, RPS21, SAMD4A, SYF2, NXT1, CEBPZ, DDX27, RNH1, MRPL44, TIPARP, SIDT1, RNASEH2A, RPL7A, QTRT1, RPL19, A1CF, TCOF1, EEF2, POLR2I, RPL36, IPO11, STAU1, DHX8, NOL9, SNRPD1, SRSF3, ATXN2L, ZC3H12B, MECP2, RNMT, RNPS1, RBM46, ZNF638, PAIP2, HEXIM1, SNUPN, MRPS25, CPEB4, CLK1, ZC3H7B, DROSHA, DDX18, G3BP2, ZC3H10, PCF11, MRPL55, EDC3, U2SURP, PARP4, RNASEL, DENR, POLR2L, SCAF8, RPL18, MRPL20, PUF60, NCBP2, ZC3H13, RPS14, POLR2J2, INTS4, TSLIG3A, RPS13, NOC3L, METTL14, PURB, RPS29, ZCCHC17, NUTF2, RBM5, THRAP3, RPS20, TYW1, DAP3, ZC3H15, UTP20, FARS2, EIF6, PIN4, MPHOSPH10, TEP1, SMG7, NR0B1, NCBP3, SETD1A, ANG, DBR1, ZFP36L2, MRPL22, KHDRBS1, CLP1, RPL11, RPL3, NKRF, RPS7, WDR36, DHX34, DUS1L, RPUSD3, EIF4G2, TSLIG3B, TDRD1, SFSWAP, POLR2B, POP4, PABPC1, EEF1D, SYNCRIP, U2AF1, GSPT1, PINX1, GCFC2, IREB2, ESF1, GATB, XPO7, MRPL4, HNRNPCL1, UNKL, RPL31, EIF3E, WBP4, ETF1, NIP7, NUFIP2, PIWIL3, WDR43, SNRPA, RBM44, RPS23, SMAD4, MRPL51, PAIP1
